Paper: PMC12547363
Source: Rummagene, which extracts columns of genes from supplementary tables. Genes are given as human symbols even where the study used another organism, and not in the table's order.

Column: CTS-18-e70350-s001.pdf-60-gene
Genes (25): CD9, CHD4, COL22A1, CPA1, ERBB2, FOXA1, FRG1, FRMPD2, GREB1L, HS6ST1, KIF16B, KIF1A, KMT2C, KRAS, LRP1B, MUC4, MYO1F, NTF4, PIK3CA, PTEN, SF3B3, TMEM132D, TP53, TUBA1A, ZNF208

Column: CTS-18-e70350-s001.pdf-61-KCNH1
Genes (26): ARMC3, ASB10, ATP6V0A2, BIRC3, CSMD2, DNAH5, DST, EP400, GGA1, GOLGB1, IQGAP2, ITIH5, KMT2B, KRT83, LRP5, MGAM, MT-CYB, MT-ND4, MT-ND5, NEB, SPHKAP, SRCIN1, TCHH, TUBGCP6, ZNF423, ZNF700

Column: CTS-18-e70350-s001.pdf-63-PIK3CA
Genes (28): COL22A1, CSMD2, DSE, DST, EP400, ERBB2, EXOC4, FAT4, FMN2, FOLH1, FOXA1, GOLGB1, GPR32, KMT2C, KRAS, KRT83, LRP1B, LRP5, MGAM, MT-ND5, MUC4, NTNG2, PTEN, TP53, TRIO, TUBA1A, ZFHX4, ZNF700

Column: CTS-18-e70350-s001.pdf-64-ZNF423
Genes (11): ADCY8, BIRC3, BPTF, CNTNAP2, HSPA12A, IQGAP2, MT-CYB, NTF4, RPS17, SYNE1, ZFYVE9
